Paper: PMC13770934
Gene lists read by software from the paper's tables and supplementary files (Rummagene). Names were converted to human gene symbols, whatever the organism studied; row order is not kept.

Column: SupplementaryFile1.xlsx-S3-scope
Genes (6): BCR, HLA-A, HLA-B, HLA-C, HLA-DQB1, HLA-DRB1
